Paper: PMC10927592
Source: Rummagene, which extracts columns of genes from supplementary tables. Genes are given as human symbols even where the study used another organism, and not in the table's order.

Column: pnas.2308255121.sd06.csv--human_ortholog
Genes (387): FBXO11, NR4A1, FER, TBXAS1, RPS12, RPS27A, RSBN1L, ARRDC1, RFX2, ARHGEF26, NSDHL, NR4A2, GIPC1, ICA1, RNF146, REXO4, SLCO4A1, ACSL1, CPNE3, BICC1, AHNAK2, UMPS, PLPP7, TAGLN2, DNASE2, TAGLN, SFXN1, KDM6B, ADGRL2, GFPT2, MYH11, MYL6B, GLRA2, STAT4, CLN3, CTSO, PGAP3, LAMA1, QDPR, SCD5, RFX1, ELK4, RAD21, GNAI1, LMNB2, PCYT1B, FAM184A, ASPDH, GMEB1, CKS2, YPEL1, CHKA, ACSF2, COL4A2, FBXO25, GALNT11, LGALS8, SLC6A7, KCNK1, PCK2, PBX3, PHYH, CTSB, RPA1, AFMID, GLRA3, ASIC1, MYRF, ACOT9, MYL6, CPNE9, CUEDC1, MYH9, DCT, TRHDE, LMO7, PYROXD2, MAFF, RPL37A, SLC29A2, YBX2, LZTS1, AGPAT1, PCGF3, PRKCG, TUBB6, CPNE8, CRISPLD2, GPD1, MFSD11, HSD17B14, TRIB1, FBN3, CSRP1, AMACR, SLC31A1, ADGRL1, RASGEF1A, NGEF, LIPA, PLPP6, GK5, CPNE1, CDK4, RASGEF1B, KCNF1, ARX, MEGF10, SPEN, PXDN, PHF2, BNIP3L, ZC4H2, SLC7A8, FOXP1, UGT8, LCLAT1, SLC30A1, CCDC9, GDPGP1, SCARB1, GFPT1, STAT3, MMP15, BNIP3, CNPY3, APH1B, TNFAIP1, ZDHHC24, TAF7, STOX1, KCNB2, FES, EEA1, YPEL2, PPARD, KRT5, ASIC4, SCD, NAGA, GAK, MFSD8, RPL29, MYL4, MAB21L1, SIX3, P4HA1, AEN, FBXO32, RPL36AL, ADI1, CDK6, VAPA, MPST, JUN, CHP1, TUBB3, ABHD5, COL9A1, CBS, B4GAT1, CAD, PPIA, DDX6, ECEL1, ATP8B2, PSENEN, GLA, JUND, MAFG, PTCHD1, H2BC17, PLA2G12A, RABIF, STAT1, VAPB, RFX3, MAP2K4, KDM7A, FIS1, EIF5A, CNPY4, ARRDC3, NR4A3, IKZF4, TNR, CES2, PBX4, SERAC1, MATN2, RBMS3, NT5C3A, TMLHE, PBX1, PLBD2, SLC25A3, GSTO2, DCHS1, ABCF2, FUT9, GLUL, ARRDC2, REEP6, CTSA, GUSB, IKZF2, NCAM1, CLEC2L, P4HA2, TAGLN3, ANPEP, FOXP4, CNN3, TTC38, MAP1LC3A, CROT, SLC29A3, TMEM53, SQSTM1, CNN2, ABHD3, ABCB1, YPEL4, PLTP, CHKB, CRIP2, ASIC2, PTCHD4, FAAH, VEZF1, TENM1, MEGF11, PHF8, GNAZ, SLC20A2, SLC2A13, FTH1, CPNE5, ACADM, PRX, PLA2R1, CES4A, QKI, TOR2A, TTBK2, PGP, FBN1, COL9A2, CYP4V2, SLC1A2, CPNE4, PHYHD1, LGALS9, CLPX, TOR3A, ELK1, CAT, PPP1R7, ICA1L, TENM4, COMTD1, MOSPD3, SLC30A10, TRIAP1, H2BC18, APBA2, YPEL3, LZTS2, GYG1, CSRP2, NCAM2, RUNDC1, LAMA2, TMEM98, FBXL2, CYP2U1, ATF6, TMBIM1, BACE2, MYH10, RPS19, COL6A2, FBN2, GPD1L, GSTO1, LTA4H, MMP28, CHD3, SNAPC1, RMDN3, ABHD4, PSMC5, BACE1, ATF6B, KCNV1, SLC7A5, CES1, UBE2H, CTSZ, PRKCB, NFKB2, ELK3, NR1D2, GLS, PBX2, CD53, CRISPLD1, RNF26, RPL23A, BCAT2, CPNE6, CDC25A, DECR1, CBR3, PCOLCE, LY75, CPNE2, KCNS1, CYP2R1, MPI, CHID1, TENM3, MLXIPL, PYCR1, STAT5B, VAMP8, ASAH1, PPIF, EFNB1, PRKCA, CHD5, SLC31A2, NR1D1, GBA1, GRINA, MAP1LC3B, PDXP, SLC7A4, ACADSB, ABCG2, MRC2, ISG20L2, SLC20A1, MAB21L2, LIMCH1, MAFB, PCYT1A, MRC1, PBLD, KCNS2, PYCR2, LNPEP, H3-3B, ARRDC4, MOSPD1, FUT4, APBA1, PPT1, SFXN3, THAP4, UTY, TFPI, STAT6, CDC25B, JUNB, APH1A, MMP24, MAFK, CHD4, WWOX, RSBN1, KCNG1, CST3, KCNB1, MLXIP, KDM6A, FBXL20, PPP1R11, PEAR1, ACSL6, MYO6, REEP5, CDC50A, RPS15A, TOR1B, TOR1A, TFPI2

Column: pnas.2308255121.sd07.xlsx-F180_top_input-hsa_orth
Genes (47): GNG14, GNG2, PLB1, ASIC3, ALX4, ASIC1, ASIC2, DBH, ARHGEF19, HYAL1, NGEF, SLC7A4, HYAL4, ARHGEF15, SPAM1, ARX, FBN2, ARHGEF26, LMNB2, CYP3A7, GNG12, CYP3A7-CYP3A51P, CYP3A4, GNG3, HCRTR1, GNG8, PPP2R3A, HCRTR2, PPP2R3B, HYAL3, CYP3A5, FBN3, FBN1, FLT3, ARHGEF16, GNG11, GNG7, TBXAS1, GNG10, ASIC5, GNG5, HECA, GNG4, HYAL2, NT5C3A, PIPOX, CYP3A43

Column: pnas.2308255121.sd07.xlsx-F180_top_IP-hsa_orth
Genes (42): CBFB, ATP9B, ADCYAP1R1, GPR52, TRIM13, LMNB2, MYL3, FBXL20, MYL6B, SLC7A4, HNRNPK, SLC25A22, HYAL1, GLP1R, CRYAA, SLCO4C1, DGKE, PPP2R3B, SLCO3A1, HCRTR2, CTSB, NUP98, HCRTR1, MPHOSPH10, VMO1, ATP9A, TRIM59, SLC25A18, SPAM1, PPP2R3A, HYAL3, PIPOX, HYAL2, GHRHR, FBXL2, GPR21, VIPR1, PLB1, NT5C3A, OPA3, HYAL4, SLCO1B3

Column: pnas.2308255121.sd07.xlsx-F180_top_NRF-hsa_orth
Genes (45): HYAL4, GNG2, GNG8, TBXAS1, NT5C3A, ARHGEF19, SLC7A4, GNG14, ARHGEF16, PPP2R3A, CBFB, GNG5, HYAL2, CYP3A7-CYP3A51P, CYP3A7, HYAL3, TRIM71, FGL1, GNG11, GNG10, DBH, ATP9B, SPAM1, GNG4, CYP3A43, NGEF, CYP3A4, LMNB2, PPP2R3B, GNG7, ATP9A, TNR, ARHGEF15, CYP3A5, ANGPTL3, HCRTR1, HECA, HCRTR2, PLB1, HYAL1, GNG3, GNG12, ARHGEF26, FIBCD1, PIPOX

Column: pnas.2308255121.sd07.xlsx-G199_top_input-hsa_orth
Genes (27): SLC37A4, MAF, SPNS3, MAFB, FIBCD1, FGL1, RGS3, ANGPTL3, FBN1, SPNS2, HMX2, PRKAG1, MAFK, HMX1, FBN2, EN1, EN2, MAFF, FBN3, PLB1, TNR, MAFG, PRKAG2, MAFA, HMX3, SPNS1, PRKAG3

Column: pnas.2308255121.sd07.xlsx-G199_top_IP-hsa_orth
Genes (33): TUBB8, EN1, EN2, TEF, HLF, HCRTR1, MSTN, PRKCG, TUBB8B, SLC25A18, SLCO4C1, GDF11, HCRTR2, DBP, TUBB6, MAOA, OPA3, HNRNPK, PRKCA, MFSD11, BCKDHA, DGKE, CTSB, VDR, MAOB, TUBB3, SLC25A22, EHMT2, VMO1, COX18, PRKCB, EHMT1, MPHOSPH10

Column: pnas.2308255121.sd07.xlsx-G199_top_NRF-hsa_orth
Genes (28): SPNS2, FGL1, HMX3, PRKAG2, PLB1, EN1, MAFG, HCRTR2, MAFF, SPNS1, MAFB, FBN2, SPNS3, HMX1, ANGPTL3, FBN3, FBN1, MAFA, PRKAG3, HCRTR1, MAF, HMX2, FIBCD1, PRKAG1, TNR, EN2, SLC37A4, MAFK

Column: pnas.2308255121.sd07.xlsx-H751_top_input-hsa_orth
Genes (7): HCRTR1, DBH, HCRTR2, ALX4, ARX, VMO1, RPS27A

Column: pnas.2308255121.sd07.xlsx-H751_top_NRF-hsa_orth
Genes (28): JOSD2, PTCHD1, HECA, SKP1, FBN2, FOXP2, FBXO11, GRID2, EN2, ASB15, EN1, FOXP4, MYRFL, MMP23B, FBN3, FOXP1, HES1, ASB14, FBN1, PPP2R3B, DBH, HCRTR1, JOSD1, FOXP3, GRID1, MYRF, HCRTR2, PPP2R3A
